Paper: PMC3913595
Source: Rummagene, which extracts columns of genes from supplementary tables. Genes are given as human symbols even where the study used another organism, and not in the table's order.

Column: pone.0087193.pdf-0-Unnamed_0
Genes (10): ATP5F1B, CLIC4, CTSL, EEF2, GC, ITGA3, S100A11, S100A2, TPM2, VCP
